Paper: PMC5029639
Gene lists read by software from the paper's tables and supplementary files (Rummagene). Names were converted to human gene symbols, whatever the organism studied; row order is not kept.

Column: oncotarget-07-23454.nxml--Aberration
Caption: Genetic aberrations in Merkel cell carcinomas (Tables 1 and **2**)  Summary of genomic alterations in patients with Merkel cell carcinomaTP53RB1NOTCH1PIK3CABAP1BRCA1/2NF1AKT2ALKAPCARIDIAATMCDKN2A/BCDKN2CCHEK2EGFREPHASFANCAFBXW7KMT2DMLH1MYCNTRK3PDGFRBPIK3R1PTCH1PTENRETRICTORSMARCA4
Genes (26): NF1, RET, APC, PIK3R1, NOTCH1, NTRK3, KMT2D, TP53, PTCH1, ATM, MYC, ALK, PIK3CA, FANCA, RICTOR, PTEN, AKT2, MLH1, BAP1, EGFR, SMARCA4, CHEK2, RB1, CDKN2C, PDGFRB, FBXW7
